Paper: PMC11658428
Gene lists read by software from the paper's tables and supplementary files (Rummagene). Names were converted to human gene symbols, whatever the organism studied; row order is not kept.

Column: 13287_2024_Article_4068.nxml-Table_1-Gene
Genes (8): AMY2B NANOG PDX1 ACTB SOX17 POU5F1 FOXA2 AMY2A
